Paper: PMC11162502
Gene lists read by software from the paper's tables and supplementary files (Rummagene). Names were converted to human gene symbols, whatever the organism studied; row order is not kept.

Column: 41467_2024_49234_MOESM4_ESM.xlsx-Fig_7-Unnamed_0
Genes (6): CDK1, CEP55, ERCC6L, INCENP, NDC80, PTHLH
